Paper: PMC9160208
Gene lists read by software from the paper's tables and supplementary files (Rummagene). Names were converted to human gene symbols, whatever the organism studied; row order is not kept.

Column: v1.xml-TABLE_1-Primer
Genes (6): THY1, PDPN, GAPDH, HPRT1, CSF1, CD14
